Source: Rummagene, which extracts columns of genes from supplementary tables. Genes are given as human symbols even where the study used another organism, and not in the table's order.

Genes (9): CCL2, CXCL10, HGF, IL17F, IL2, IL4, IL6, VCAM1, VEGFA
Column: v1.xml-Table_5-Cytokine

Paper: PMC4157600
